Source: Rummagene, which extracts columns of genes from supplementary tables. Genes are given as human symbols even where the study used another organism, and not in the table's order.

Genes (152): ABCB4, ACTB, ACTN1, ACTR3, ADCY9, ADIPOQ, AHNAK, AKAP4, ALDOA, ANK3, ANKRD12, AOC3, APOA2, APOA4, APOB, APOC1, APP, ATP13A2, BIRC6, BRD3, BST1, BTNL9, C1orf56, CA1, CA2, CADM1, CALM2, CAP1, CAPN1, CAPNS1, CAVIN2, CCDC66, CCN2, CD5L, CDH13, CFL1, CHL1, CIT, CLC, CLEC3B, CLEC5A, CLIC1, CLU, COMP, CRHBP, CRP, CRTAC1, CYP1A2, DBH, DBI, DNASE1L3, ENO1, FCN3, FERMT3, FGG, GOLGA8A, GSN, HBB, HP, HSPA8, IDH3B, IGLL5, IRAG2, ITGA2B, ITGB1, ITIH1, ITIH2, ITIH5, LAMA3, LAMP2, LEP, LUM, LYVE1, MAD2L2, MCAM, MDH1, MNAT1, MOK, MSN, MTPN, MYH15, MYH2, MYH9, NOP14, NOS1, NPVF, ODF2L, ORM1, ORM2, PAM, PARK7, PARN, PARVA, PCYT1A, PDIA3, PDLIM1, PFN1, PI16, PKM, PLEK, PLIN4, PON3, POTEE, POTEF, POTEJ, PPBP, PPIA, PRDX2, PRDX6, PROCR, PSMD2, PTPRG, PZP, RAD21, ROCK2, S100A8, S100A9, SAA1, SAA2, SELENOP, SEMA3C, SERPINA1, SERPINA11, SERPINA2, SERPINA4, SERPINF2, SERPING1, SHPRH, SLC25A44, SMC1B, SOD1, SPTA1, SRGN, ST6GAL1, STOM, TAGLN2, THBS1, TLN1, TMSB4X, TPM3, TPM4, UBE2D3, UBE2L3, VCL, VNN1, WDR1, WDR35, WDR59, YWHAE, YWHAZ, ZHX1, ZNF518A
Column: PRCA-12-na-s003.xlsx-Supplementary_Table_S5-Supplementary_Table_S5
Caption: Supporting information  Click here for additional data file

Paper: PMC5947838
